Source: Rummagene, which extracts columns of genes from supplementary tables. Genes are given as human symbols even where the study used another organism, and not in the table's order.

Genes (492): DDAH1 GNAO1 MRPL28 H1-5 DCTN1 CMPK1 PRPF31 CORO1A FH NAA10 CENPV SMC1B HADH CMAS EDF1 CS CSNK2B COL6A1 COMT RPS10 IARS2 MISP S100A11 DSP BLOC1S3 IDH3A PLS1 ALB HSPD1 RPL26L1 LARP1 SPTBN1 RPS17 PCCB HSPE1 SSR4 ARRB1 MRPL14 RPS4X MYO1D RPS28 ITGB2 ENTPD5 ECHS1 ARHGDIB PFN2 APOL2 DLAT COL3A1 UQCRC2 GALM FCGR3A ALDH2 POLDIP3 DEK PGM1 DLD PRKAR1A HMGCL APOA2 DLST S100A8 LRPPRC SDF2 S100A9 C8G GSS TUBG1 HSDL2 GLRX LIMA1 SRSF3 CIRBP GCA KIF5B VDAC1 SNX3 RPL8 CMBL BGN VIM JPT2 CSRP2 ACTN4 LYZ TCEA1 CHMP3 SULT1A3 OGN LUM CPQ UPF1 THY1 MATN2 MYH11 FABP1 MRPS9 MECP2 PDHB MRPS18B DERA RECQL FAU KRT20 SELENOM RPS9 SUCLG2 PCK2 SDF2L1 INA ISG20 LSM1 MACROH2A1 ATP5F1A MRPS23 VWA1 DNAJB1 EMC8 BDH1 H1-2 NDUFA6 AGO2 RPL15 TMED9 EPPK1 TANGO2 MVP AHCYL2 PDCD5 LOC102724023 NTPCR PLIN4 HKDC1 ASPA SDHA LMNB1 UGP2 OSTF1 CCDC124 STK24 ETHE1 GCG FLNC LGALS2 NCF4 ACAT1 ACOT9 SIAE RBM3 CALR ATP1A1 ME2 TCERG1 FABP4 LIN7C POTEI CD5L ITLN1 HSPA9 ALDH8A1 ARNT2 MSRA VDAC2 ADH5 ELANE VPS4B OGDH TUBB6 KRT8 APOD WARS1 H1-0 ASAH1 ABRACL NOP10 SPTAN1 SNX18 RPS14 ETFB MCCC2 CTSB GSTM3 PPIL1 CARHSP1 SH3BGRL2 SRSF2 TRAP1 ACAA1 HEXB THYN1 TYMP DPYSL3 IFI30 MRPL17 PFDN5 HSD17B4 PPP2R1A SRSF1 PRTN3 IGFBP7 CCS NUCB2 SORBS3 AGR2 TRIP12 UBL5 TXN TOR1AIP1 CALU RPL36A KRT19 IQGAP1 MRPL16 ZNRD2 AZU1 CDV3 PDXK PRDX5 F12 LAD1 PTER PCYT2 RNASET2 DECR1 ACYP1 NAMPT GBP1 ECH1 MACROH2A2 RBMX PPIH SUB1 SLIRP CHMP4B ADD1 CD2AP VPS4A S100A4 HADHA ALDH5A1 CAPN1 APOC3 GOT2 SAA4 AHCY ABHD11 CD163 MZB1 SUCLG1 KRT18 GLUD1 PPP1R12A FTL NEK7 GADD45GIP1 MAN2B1 MRPL24 CNN2 ITGA3 UGDH MIF TRA2B ITIH4 PDIA3 QSOX1 PARP1 PDCD4 COX5B HDAC1 PRPF40A PACSIN2 COASY FLNB ORM1 KCTD12 NDUFS3 HDHD3 PPA2 ERP29 CDH1 POSTN STAT1 MFAP2 NECAP2 MPST CST3 NDUFV1 ACO1 APOE APOA4 SOD2 FARSB PRELP TF SRSF10 HSPA5 FBP1 IMPA1 ALDH7A1 NDUFS1 NUDT2 GALT SELENBP1 MRPL57 UMPS SOD3 NDUFB9 LMNB2 ITGA6 CHMP1B IDH1 ZBED4 NIBAN1 HSP90AB1 SNRPG TPD52 PAPSS2 ETFA ATP5PF LRR1 ABI1 MAP3K5 CHCHD3 GPX2 CAST C2 PDCD6IP BKGD PAK2 TRIP6 TUFM EPX BCAT2 MPO BLVRA GUK1 PCOLCE FBN1 NUDT19 CKMT1A ADH1C TIMP1 CYB5A RPS6KA4 ASPN GMFG COTL1 G6PD PML CHCHD6 THBS1 PRG2 ACAA2 UQCRC1 TST PGRMC1 SEPHS2 VIL1 MRPS28 PRDX4 HADHB SPON1 MRPL39 SFN ALDH1B1 DNM2 ATP5PO IVD LGALS3 AK3 AKR7A3 SNX15 EZR NUDC DCN ATP5F1B QARS1 WBP11 SLC3A2 TNXB COX5A DPP3 IDH3G TFAM IDH2 CTSG FTH1 SUMO1 APOB MARCKS GSR CTNNA1 REXO2 MRPL4 LZIC LGALS3BP GNB2 NDUFA8 ALDH1A1 TTC38 RPL37 SPAG9 SERPING1 ORM2 GOT1 CHGA ATP6V1B2 CAPRIN1 ANXA2 COL6A3 RTN4 ITIH2 SERPINF2 HMGCS2 HPX RPS29 RPL35A ZYX PSMC5 CTTN H1-4 CLIC4 NPEPPS RNASEH2C CTNND1 MFAP5 CDH17 PSIP1 LTF ZNF732 MDH2 RPL36AL FAHD1 NARS1 PLA2G2A PMPCA PDIA4 NIPSNAP1 ATP5IF1 NDUFV2 ATP5F1C BTF3 GLOD4 RAP1B RCC1 RCN3 RPL39 PPIF NANS HP1BP3 SQOR LRG1 NIPSNAP3A TRAF2 NIT2 LCMT1 PRPH SRM ZNF680 CYCS ACO2 LGALS4 SCP2 HSP90AA1 UQCRH ATP6V1G1 HCLS1 OXCT1 ERAP1 WIPF1 ITGA7 F13A1 RCC2 H1-3 CLUH UFM1 DCTN2 VTN MMUT XPNPEP1 RAB23 DEFA3 FLNA HMGB1 CKAP4 A1BG DCD DCTPP1 CAMK2D QKI ACADS MRPS18A
Column: Table_1.XLSX-Table_S3-Unnamed_2

Genes (95): PRG2 CNN2 HCLS1 MPO NCF4 SOD3 SERPINF2 G6PD COL3A1 SDF2 STAT1 SERPING1 TIMP1 CTSB VIM RPL39 S100A4 RBMX RPL26L1 UBL5 LYZ TYMP SRSF3 ORM1 RPS17 ISG20 HKDC1 SUMO1 RPS10 TRA2B HPX RPL36A SOD2 LSM1 F12 WBP11 ATP6V1B2 GNB2 PDCD5 THBS1 SDF2L1 RPL35A GBP1 CCS ATP6V1G1 LTF RPL8 RPL36AL SRSF10 VTN RPS4X PCOLCE SAA4 ZYX SNRPG APOD RPL37 F13A1 ELANE FAU PRTN3 PML INA FCGR3A RAP1B RBM3 CORO1A APOA2 SRSF1 FTH1 RPS9 ITGB2 ITIH4 CTSG RPL15 CCDC124 PPIH EPX WIPF1 THY1 CD163 ORM2 RPS14 AZU1 APOE APOC3 S100A8 S100A9 DERA FTL EDF1 RPS29 SRSF2 RPS28 NOP10
Column: Table_1.XLSX-Table_S8-Table_S8_The_upregulated_proteins_obtained_from_Protein-protein_interaction_network_analysis; Table_1.XLSX-Table_S8-Unnamed_1

Genes (226): MRPL16 MVP GSR ERP29 MPST VPS4A ATP5IF1 PDIA3 ADH5 SPTBN1 HADHA DNM2 DECR1 NDUFB9 VDAC2 H1-0 ACO1 PCK2 MDH2 ALDH8A1 ANXA2 CHCHD6 TUFM HADH PDCD4 ETHE1 SPAG9 MCCC2 LCMT1 CHMP3 CD2AP HSPA9 HSPA5 HSDL2 PFN2 ACAA2 GSTM3 GPX2 ITGA6 CTNND1 PPIF AGO2 VPS4B SQOR FH DCTN1 GNAO1 SULT1A3 COASY ACYP1 MSRA MAP3K5 MACROH2A2 CTNNA1 GCG PRDX5 ETFA FARSB CTTN DEK DSP HADHB MRPL57 IDH1 PAPSS2 ADD1 UQCRH AHCY IDH3A MRPL17 SLIRP ME2 CYCS MACROH2A1 DCTN2 STK24 NDUFA8 LIMA1 THYN1 DLAT LRPPRC SDHA NDUFS3 ASPN TXN TNXB FAHD1 ACTN4 MRPL14 GOT2 OGDH SUCLG1 NDUFA6 ACADS EZR IDH3G NIT2 ITGA7 ASPA MRPS18B UQCRC2 ALDH2 ECH1 ITIH2 PARP1 LUM HMGB1 FABP1 ALDH1B1 HSPE1 HSD17B4 SELENBP1 LGALS3BP MECP2 SCP2 IARS2 OXCT1 PMPCA ACAA1 CAST COX5B NDUFV1 CS PPP2R1A DLD PRELP KRT19 KIF5B MRPS18A KRT8 FLNC ALDH7A1 HSPD1 ATP5PO UQCRC1 COL6A3 HMGCS2 DCN TRAP1 COL6A1 ATP5F1C HDAC1 CST3 PDIA4 LGALS4 MRPL39 VDAC1 HSP90AA1 PDCD6IP BDH1 PACSIN2 SPTAN1 PCCB ATP5F1B ALDH1A1 CAPRIN1 NDUFS1 COMT TF ADH1C QARS1 POSTN APOB FBN1 MRPS9 MMUT CMBL COX5A UGP2 CALR CLUH IQGAP1 CHMP4B ACAT1 ARRB1 UPF1 PLS1 FLNB CAPN1 MRPS23 HMGCL ACO2 TRAF2 ALB APOA4 FBP1 NDUFV2 TFAM ATP5F1A ALDH5A1 FLNA ECHS1 MFAP5 KRT18 MRPL24 GADD45GIP1 AHCYL2 ATP5PF CHCHD3 MRPL28 TST NARS1 BCAT2 GOT1 IVD LGALS3 CDH1 GSS BGN NUDC HSP90AB1 PRPF40A SUCLG2 QSOX1 DNAJB1 OGN ITGA3 PPA2 CDH17 PDHB GLUD1 RCC2 MRPL4 ETFB IDH2 DLST
Column: Table_1.XLSX-Table_S9-Table_S9_The_downregulated_proteins_obtained_from_Protein-protein_interaction_network_analysis; Table_1.XLSX-Table_S9-Unnamed_1

Genes (138): MFAP2 SUB1 RNASEH2C SAA4 ARNT2 VWA1 NUDT2 SORBS3 WIPF1 APOC3 F13A1 G6PD APOD PFDN5 RPS4X CCDC124 RPL39 QKI EMC8 COTL1 ATP6V1B2 SRSF3 TOR1AIP1 ITIH4 SUMO1 TYMP RAP1B A1BG RBM3 CD163 DPYSL3 C2 PDXK VTN IGFBP7 VIM PRKAR1A POTEI PLA2G2A EDF1 SDF2 ABRACL CYB5A RPL37 TUBB6 UBL5 RTN4 CIRBP HPX S100A11 C8G FABP4 MRPS28 SRSF2 CTSB PRDX4 APOA2 CLIC4 RPL15 RPS29 SNX3 RPS9 RPS17 RPL8 MAN2B1 ORM1 TRIP6 ZNF732 NOP10 PRPH ATP6V1G1 NECAP2 S100A4 FAU SELENOM CHMP1B RBMX SNRPG CNN2 HKDC1 INA F12 OSTF1 KCTD12 RPS14 DERA FTL DCD ORM2 UFM1 PRG2 ZBED4 RPS10 SERPING1 RAB23 ZNF680 SOD3 MIF SNX18 IFI30 CSRP2 ZYX RPS28 RPL36A PDCD5 COL3A1 RPL26L1 LSM1 SRSF1 CCS LRG1 ZNRD2 SERPINF2 WBP11 SDF2L1 CARHSP1 THBS1 RPL35A WARS1 PCOLCE DEFA3 TMED9 CD5L BLOC1S3 BLVRA NAMPT GALT APOE TUBG1 GUK1 RPL36AL RCN3 PPIH TRA2B TIMP1 NEK7 SRSF10 GNB2
Column: Table_1.XLSX-Table_S10-Table_S10_The_comparable_upregulated_genes_with_study_of_Schniers_et_al_2019

Genes (173): PTPRC IGK MNDA RAC2 HSPA13 CCL21 LPCAT1 MMP3 CD19 MLKL FCN1 NCF1 IFI16 CLC PDIA4 BTK TAPBP LCP1 SRPRB SEC61B IDO1 PTPN6 DERL3 OAS2 PSMB9 TNC UBE2J1 KRTCAP2 ADA VAV1 SSR1 HDLBP HERPUD1 RAB11FIP2 CYP7B1 SPCS2 GOLT1B GBP5 PTPN1 WARS1 PTPRCAP TCL1A CTSH SLC2A3 FNDC3B CD40 MTDH H1-1 JUNB NAMPT ICAM1 PLCH1 SND1 SLC7A5 TNFAIP8 LIMD2 CD37 IKZF1 SSR3 KIF26B H1-3 DNAJC1 ARHGAP25 PSME2 DNAJB11 SH2D1A SEC62 TAP2 ANKRD22 BASP1 CYBA CALR IGL SPCS3 LTBP2 LMAN1 SERPINB10 VNN2 KYNU DEFA1 RETN SLC38A5 TAP1 CRTAP CRELD2 LOC102724971 HLA-DRB1 PRKCB UTS2 PRDX4 DMBT1 MS4A1 ARHGAP30 UBE2L6 SRPRA PLCG2 ST6GAL1 RRBP1 HM13 ICAM2 FKBP11 CASP1 CBFB P4HB RIPOR2 MMP9 CSTA NOS2 PLEK NNMT RNF213 BRF1 SEC11C ACTB CD79A APBB1IP LAP3 APOL3 LCN2 HK3 HYOU1 STX11 RGS19 GIMAP7 SASH3 PDIA6 BST1 TRAM1 PSME1 MYDGF SLC4A2 FCER1G EVI2B PABPC4 ITGAM MANF CYBB MMP8 ASNS CAMP PADI4 SPCS1 BPI CD38 LSP1 STAP1 PLA2G7 TRIM22 PHGDH CRISP3 STS DOCK4 PPIB GZMK ASS1 SERPINB9 ITGAX OLFM4 GBP2 SPN HSPA5 NCF2 DUOX2 CYBC1 TMEM214 HLA-DQB1 ANXA6 HLA-C S100A12 TMEM165 CD74 PECAM1 IKBIP
Column: Table_1.XLSX-Table_S10-Unnamed_1

Genes (32): CORO1A STAT1 S100A8 ELANE PML GBP1 CALU SLC3A2 LTF GMFG THY1 GLRX MPO LYZ APOL2 ISG20 S100A9 CDV3 SOD2 SRM ARHGDIB FTH1 GCA FCGR3A CTSG EPX ITGB2 AZU1 HCLS1 PRTN3 NCF4 MZB1
Column: Table_1.XLSX-Table_S10-Unnamed_2

Genes (259): POLDIP3 NAA10 UMPS UPF1 ACADS CHCHD3 SPTBN1 OXCT1 PRPF31 FBN1 LGALS3 LRPPRC PDHB SELENBP1 GSR CAMK2D CHMP3 ALDH8A1 NDUFB9 H1-3 DNAJB1 GLUD1 PTER ITGA7 SNX15 KRT8 LMNB1 NDUFA6 MFAP5 REXO2 ACYP1 AHCY ASPA ACO2 TANGO2 ETFB ITIH2 IQGAP1 KRT19 MRPS23 THYN1 GOT2 PGRMC1 HSPA5 NIPSNAP3A TCERG1 NARS1 GSS MAP3K5 LOC102724023 HMGB1 CAPN1 MCCC2 MRPS9 GPX2 NDUFA8 NDUFV1 ATP5F1B HSP90AA1 MMUT UQCRC2 ACO1 ACOT9 ITGA3 MRPL14 SMC1B ARRB1 HP1BP3 DCTN2 LIMA1 GLOD4 CKAP4 HDHD3 COL6A3 PRPF40A TUFM NIPSNAP1 IDH3G CPQ CS SDHA ALDH1A1 CHMP4B PRDX5 H1-0 VDAC2 ADH5 ALDH7A1 RPS6KA4 HSPD1 VDAC1 MSRA DLAT FLNC ASAH1 IDH1 FARSB UQCRH BTF3 SPON1 COL6A1 TPD52 GNAO1 NIT2 CMAS CAST ITLN1 ATP5PF APOB MISP NTPCR DEK CMPK1 LCMT1 MRPL17 NIBAN1 NDUFS1 TRAP1 KIF5B MRPS18A MACROH2A2 ACTN4 LGALS2 ABHD11 FAHD1 IDH2 MACROH2A1 QARS1 ERP29 SEPHS2 ALDH2 DPP3 MRPL16 IARS2 GALM HMGCS2 PACSIN2 PPP2R1A FLNB CHCHD6 DLST RCC2 STK24 TFAM DECR1 PDCD6IP CAPRIN1 DNM2 H1-4 LMNB2 PSIP1 MRPL39 ABI1 CD2AP ALB SLIRP LZIC ATP5F1C COASY GSTM3 PMPCA SPTAN1 DCTPP1 PPP1R12A HSPA9 ME2 PGM1 MECP2 PRELP EPPK1 HSD17B4 CLUH MARCKS MYH11 VPS4B SFN NUDT19 CALR PPA2 PARP1 XPNPEP1 ADD1 SULT1A3 DCTN1 QSOX1 LARP1 NUCB2 DLD CYCS PLIN4 NDUFS3 TTC38 JPT2 ERAP1 TRAF2 LAD1 NANS NPEPPS UQCRC1 ALDH5A1 GCG LIN7C MRPL28 CSNK2B PPIF RECQL KRT20 CTTN BKGD EZR IMPA1 AGO2 SQOR HSP90AB1 PDIA4 H1-5 AGR2 PPIL1 MRPS18B ATP5F1A HSPE1 MDH2 MVP IDH3A RCC1 NDUFV2 TRIP12 LRR1 HDAC1 ACAA1 ATP5IF1 ANXA2 MRPL57 FBP1 ATP5PO NUDC PCYT2 FH TCEA1 ALDH1B1 IVD FLNA BGN MRPL4 SSR4 GOT1 CTNND1 APOA4 PDIA3 VPS4A TF SPAG9 MRPL24 PAK2 H1-2 PSMC5 ITGA6 GADD45GIP1 COMT
Column: Table_1.XLSX-Table_S11-Table_S11_The_comparable_downregulated_genes_with_study_of_Schniers_et_al_2019

Genes (221): ABCB1 UQCRB SDHB SLC16A1 PECR CASK GSTA1 NDUFA5 VSIG2 PKIB CACTIN RNASE1 MAOA CLYBL CTSD FABP5 ATP8B1 CLDN3 NCAM2 CLCA4 CES2 HSD17B7 FAM162A PPP1R14A AFG3L2 CPB1 ACOT11 PTGR2 NOC3L EPB41L5 EPB41L4B CA4 EPCAM ACSS2 SLC44A1 HPGD ANXA13 TIPE3 MYO15B EPHX2 EFNB2 PHYH AK4 UGT1A8 ABCC3 STAP2 FABP4 LDHD GDPD3 TUBAL3 LYRM1 DDC SVIL HLA-DQA1 CHP2 TMEM236 RNASE6 ALDH1A1 SLC26A3 VIP MT1H FMO5 CA12 PADI2 PRDX5 ATP5F1E VILL COX6B1 RDH13 SMPDL3A TINAGL1 COX7C PARG TSPAN8 C1QC CLDN4 AKAP7 ACOX1 HLA-A TPPP3 S100A14 MGST1 TSPAN1 NAGA LIPA PLP1 EPS8 EFNB1 DPT MYO1A IQGAP2 HSD17B11 CCL15 GUCA2A CRIP1 PLCD1 COXFA4L3 APPL2 METTL17 CRYL1 COX6C B4GALNT2 NEGR1 TDRKH SULT1B1 SCGN CKB SLIT3 SDHD GPD1L GAP43 SLC25A5 FER1L6 EHHADH COL5A1 LRRC1 ITPKA UGT1A10 CYP2S1 ACSF2 ABCB11 FUCA2 MT-CO2 RETSAT SCIN NDUFAB1 IDH1 FCGBP FABP2 CLMP CA1 CTSZ ACOT13 RMDN2 PNLIP HAPLN3 NCAM1 ABCA8 JUP HSD11B2 SULT1A4 MT2A AQP8 COL5A2 MEP1A DPP4 TFF3 CPT2 GNG12 PTP4A1 AKR1B10 CDC50B S100A16 LGMN HSD17B2 ECI1 PNMA2 CAPN5 PSMB6 STBD1 CD36 COL3A1 BCAR1 MT1F GPA33 ATP1B1 ESPN PRSS2 PCCA ADSS1 SLC26A2 FUCA1 MGST3 UGT2A3 C2CD2 CEACAM7 CDHR5 MYH14 CPT1A ENDOD1 TMEM45B CISD3 COL4A5 CA2 H1-0 CELA2A TRPM4 COX7A2 PCK1 PRDX6 MT-CO1 AKR1C3 F13A1 POF1B CYP27A1 TDP2 ACSL5 SRI SLC4A4 ATP5MC1 OTC NDRG2 AGMAT PXMP2 SCARF2 KLK1 COL4A6 ETFDH PGPEP1 SELENBP1 CTSA PBLD TAX1BP3 CD9 EPB41L1 ZG16 PRXL2A CLCA1 HAPLN1 LETM1 AGR3
Column: Table_1.XLSX-Table_S11-Unnamed_1

Genes (63): FABP1 BDH1 ACAA2 AKR7A3 SUCLG1 PCK2 ASPN VIL1 SUCLG2 PAPSS2 ENTPD5 AHCYL2 HSDL2 ECHS1 HMGCL CDH1 UGDH SIAE MYO1D RNASET2 SCP2 BCAT2 COX5B HADHB PDCD4 HADHA UGP2 CDH17 TST MATN2 DSP ATP1A1 LUM DCN CENPV LGALS4 DDAH1 POSTN TNXB COX5A PLS1 PFN2 KRT18 ETHE1 HEXB AK3 CKMT1A HADH CTNNA1 ETFA SH3BGRL2 CST3 PCCB CMBL LGALS3BP ECH1 TXN ACAT1 CHGA ADH1C MPST OGN OGDH
Column: Table_1.XLSX-Table_S11-Unnamed_2

Paper: PMC12203869
